Paper: PMC5788352 (part 4 of 4)
Gene lists read by software from the paper's tables and supplementary files (Rummagene). Names were converted to human gene symbols, whatever the organism studied; row order is not kept.

Column: pone.0191701.s005.xlsx-S1_Focal_sCNAs-Unnamed_374
Genes (6): ARHGEF19, SERTAD1, PSORS1C1, SNRPE, ZDHHC2, SCCPDH

Column: pone.0191701.s005.xlsx-S1_Focal_sCNAs-Unnamed_375
Genes (9): PSORS1C2, ACTRT2, SOAT1, RUMY4, TRIM17, TENT4A, DTX3L, HGH1, NOP53

Column: pone.0191701.s005.xlsx-S1_Focal_sCNAs-Unnamed_376
Genes (7): KCNK9, MIB2, PPP1R18, UAP1, BICRA, SOX30, KCTD3

Column: pone.0191701.s005.xlsx-S1_Focal_sCNAs-Unnamed_377
Genes (8): IER5, PTCRA, PPM1L, TPPP, SLC25A37, SPRR1A, EHD2, CIROZ

Column: pone.0191701.s005.xlsx-S1_Focal_sCNAs-Unnamed_378
Genes (9): ESM1, UCHL5, THEM6, DRC5, WDR49, KLK14, SPRR1B, NBPF11, SAMD11

Column: pone.0191701.s005.xlsx-S1_Focal_sCNAs-Unnamed_379
Genes (8): SPRR2A, KIF3A, TRIM39-RPP21, UBR5, GPHRB, LRRC34, SUCO, KLK12

Column: pone.0191701.s005.xlsx-S1_Focal_sCNAs-Unnamed_380
Genes (8): SPRR2B, ADAMTS6, DPPA2, TUBB, SCARA3, PHF13, SHANK1, HSD17B7

Column: pone.0191701.s005.xlsx-S1_Focal_sCNAs-Unnamed_381
Genes (8): UFC1, MGAT4B, CCDC27, NOSIP, PPIAL4F, CCDC80, CYRIB, BEND6

Column: pone.0191701.s005.xlsx-S1_Focal_sCNAs-Unnamed_382
Genes (7): AZIN1, DTL, B4GALT7, GSTA5, BTLA, ZNF580, SPRR2D

Column: pone.0191701.s005.xlsx-S1_Focal_sCNAs-Unnamed_383
Genes (8): DCDC2B, METTL13, SPRR2E, HSD17B14, EXOC3, PPP4R2, OPN5, ATP6V1H

Column: pone.0191701.s005.xlsx-S1_Focal_sCNAs-Unnamed_384
Genes (7): ROPN1B, GP6, SYNPO, OTUD6B, ADGRF4, SPRR2F, CYB5R1

Column: pone.0191701.s005.xlsx-S1_Focal_sCNAs-Unnamed_385
Genes (8): PDIK1L, SPRR2G, ADGRF5, VRK3, ARID4B, C3orf22, SARAF, RHOBTB3

Column: pone.0191701.s005.xlsx-S1_Focal_sCNAs-Unnamed_386
Genes (7): TDRD6, ZNF571, SPRR3, RNF44, CHRAC1, SRARP, CD244

Column: pone.0191701.s005.xlsx-S1_Focal_sCNAs-Unnamed_387
Genes (7): ABLIM3, ZNF581, SNTG1, SPATS1, SLC2A7, TMCO1, SPTA1

Column: pone.0191701.s005.xlsx-S1_Focal_sCNAs-Unnamed_388
Genes (7): GDAP1, ELL2, CALML6, EGLN1, LSR, SPICE1, SRP9

Column: pone.0191701.s005.xlsx-S1_Focal_sCNAs-Unnamed_389
Genes (7): PTOV1, RSPH9, MAP10, IFNLR1, RO60, EXOSC4, CCT5

Column: pone.0191701.s005.xlsx-S1_Focal_sCNAs-Unnamed_390
Genes (7): SSR2, PDP1, FAM43B, FXYD7, LRRC73, SWT1, SV2C

Column: pone.0191701.s005.xlsx-S1_Focal_sCNAs-Unnamed_391
Genes (6): LAX1, IGSF11, PAQR7, CNGB3, FXYD5, HMGXB3

Column: pone.0191701.s005.xlsx-S1_Focal_sCNAs-Unnamed_392
Genes (7): PDZD2, LY6K, DUSP23, TEX55, FAM76A, RAB4B, STXBP3

Column: pone.0191701.s005.xlsx-S1_Focal_sCNAs-Unnamed_393
Genes (8): KCTD9, OARD1, PAF1, XCL2, TMEM201, TBC1D9B, PARP15, ODR4

Column: pone.0191701.s005.xlsx-S1_Focal_sCNAs-Unnamed_394
Genes (7): SPTSSB, KIF6, ARHGAP26, PPP1R12C, FAAP20, ESRP1, SYCP1

Column: pone.0191701.s005.xlsx-S1_Focal_sCNAs-Unnamed_395
Genes (9): TMEM217, TRPM4, TXLNA, TAF13, DNAJB8, FSTL4, NBPF10, NSD3, SUSD4

Column: pone.0191701.s005.xlsx-S1_Focal_sCNAs-Unnamed_396
Genes (7): TARBP1, FGD2, GPR156, MRPS27, BPNT2, ZNF586, KIF26B

Column: pone.0191701.s005.xlsx-S1_Focal_sCNAs-Unnamed_397
Genes (8): TMEM70, ATAD3C, RALGPS2, PI16, QPCTL, CHST13, CNTN2, ATP10B

Column: pone.0191701.s005.xlsx-S1_Focal_sCNAs-Unnamed_398
Genes (8): GPATCH2, AKR7L, N4BP3, PINX1, C6orf89, TBCE, KBTBD12, SACK1E

Column: pone.0191701.s005.xlsx-S1_Focal_sCNAs-Unnamed_399
Genes (6): TYW2, DHX36, HEATR1, ARMC12, EPS8L1, TBX15

Column: pone.0191701.s005.xlsx-S1_Focal_sCNAs-Unnamed_400
Genes (8): TTLL10, OXR1, SMIM29, FBXL7, VPS72, DZIP1L, RASIP1, DARS2

Column: pone.0191701.s005.xlsx-S1_Focal_sCNAs-Unnamed_401
Genes (7): TGFB2, FAF2, KLHDC8A, LEMD2, SARS2, TMCO4, NTAQ1

Column: pone.0191701.s005.xlsx-S1_Focal_sCNAs-Unnamed_402
Genes (8): PIWIL2, ZBTB9, TMEM160, ZNF683, PPIP5K2, ARL13B, LEFTY2, ETNK2

Column: pone.0191701.s005.xlsx-S1_Focal_sCNAs-Unnamed_403
Genes (7): ELP3, PIH1D1, TGFBR3, ZBTB12, KIRREL1, WWC1, DHFR2

Column: pone.0191701.s005.xlsx-S1_Focal_sCNAs-Unnamed_404
Genes (8): FBXW11, GPATCH1, THAP1, NPHP4, THBS3, C6orf136, RPL22L1, PACC1

Column: pone.0191701.s005.xlsx-S1_Focal_sCNAs-Unnamed_405
Genes (6): YOD1, ARMC1, SAMD4B, ACSL6, GABRR3, TCHH

Column: pone.0191701.s005.xlsx-S1_Focal_sCNAs-Unnamed_406
Genes (7): DMAC2, JADE2, HACD2, INTS10, TLR5, BATF3, SACK1B

Column: pone.0191701.s005.xlsx-S1_Focal_sCNAs-Unnamed_407
Genes (6): GPR137B, LARP1, CCDC25, SLC30A10, C19orf73, FPGT-TNNI3K

Column: pone.0191701.s005.xlsx-S1_Focal_sCNAs-Unnamed_408
Genes (8): ITLN1, UBE2W, TIGIT, TSPO2, TNNI1, PNMA8A, ICE1, TLCD4-RWDD3

Column: pone.0191701.s005.xlsx-S1_Focal_sCNAs-Unnamed_409
Genes (7): TNNT2, SLC25A34, ZNF692, BRF2, UNC5CL, TMEM143, PPWD1

Column: pone.0191701.s005.xlsx-S1_Focal_sCNAs-Unnamed_410
Genes (7): ZNF444, AGPAT5, DIPK2A, IARS2, HARS2, TNR, KCTD20

Column: pone.0191701.s005.xlsx-S1_Focal_sCNAs-Unnamed_411
Genes (7): C1orf174, LAPTM4B, IPO9, OTP, PXT1, ZNF331, USF3

Column: pone.0191701.s005.xlsx-S1_Focal_sCNAs-Unnamed_412
Genes (7): LHFPL5, KLHL17, ZBTB38, KLK15, TP53BP2, FIRRM, MTREX

Column: pone.0191701.s005.xlsx-S1_Focal_sCNAs-Unnamed_413
Genes (8): PIP4P2, TMEM240, CADM2, TPM3, HHAT, SCUBE3, NNT, MED29

Column: pone.0191701.s005.xlsx-S1_Focal_sCNAs-Unnamed_414
Genes (8): TTC33, TMEM52, SLC39A4, NAALADL2, ENAH, NLRP2, ZSCAN23, TPR

Column: pone.0191701.s005.xlsx-S1_Focal_sCNAs-Unnamed_415
Genes (7): ZNF416, CHD7, TRAF5, NUP133, ZNF346, NKAPL, ZDHHC23

Column: pone.0191701.s005.xlsx-S1_Focal_sCNAs-Unnamed_416
Genes (5): CCT3, RCOR3, SYBU, AMACR, ZNF446

Column: pone.0191701.s005.xlsx-S1_Focal_sCNAs-Unnamed_417
Genes (7): INTS8, ZNF701, SSBP2, AADACL4, INAVA, DEFB110, TSHB

Column: pone.0191701.s005.xlsx-S1_Focal_sCNAs-Unnamed_418
Genes (8): COL6A5, ZNF83, INTS9, DEFB112, ADCY10, BHMT2, TSNAX, PRAMEF5

Column: pone.0191701.s005.xlsx-S1_Focal_sCNAs-Unnamed_419
Genes (8): GK5, CSGALNACT1, DCAF6, HNRNPCL1, TUFT1, TNFAIP8, ZNF415, DEFB113

Column: pone.0191701.s005.xlsx-S1_Focal_sCNAs-Unnamed_420
Genes (8): DEFB114, HR, PRAMEF9, PLCXD2, NIPBL, PSENEN, SERTAD4, TNFSF4

Column: pone.0191701.s005.xlsx-S1_Focal_sCNAs-Unnamed_421
Genes (6): PRAMEF10, PAG1, ZNF302, GCSAM, UCK2, ERO1B

Column: pone.0191701.s005.xlsx-S1_Focal_sCNAs-Unnamed_422
Genes (6): GPX6, PBK, LIN37, USF1, FMN2, SERINC2

Column: pone.0191701.s005.xlsx-S1_Focal_sCNAs-Unnamed_423
Genes (8): SLAMF8, NCR3, SMG9, FAM131C, GEMIN5, USH2A, SLC9A9, ZNF395

Column: pone.0191701.s005.xlsx-S1_Focal_sCNAs-Unnamed_424
Genes (7): PCDHGA12, VCAM1, PADI6, DEFB103B, SMYD2, IRGC, LY6G6F

Column: pone.0191701.s005.xlsx-S1_Focal_sCNAs-Unnamed_425
Genes (8): SLC7A10, LHX9, DRAXIN, EPHA6, LRRTM2, WNT2B, MDGA1, BIN3

Column: pone.0191701.s005.xlsx-S1_Focal_sCNAs-Unnamed_426
Genes (7): ADGRF1, COQ8A, SPATA21, TEX15, WNT9A, CABP5, FAM169A

Column: pone.0191701.s005.xlsx-S1_Focal_sCNAs-Unnamed_427
Genes (8): AGRN, GSDMC, C3orf38, ZNF124, RAI14, ZNF311, SPHK2, ZNF695

Column: pone.0191701.s005.xlsx-S1_Focal_sCNAs-Unnamed_428
Genes (5): CCDC69, LGALS14, SCYL3, RABL3, SLC30A1

Column: pone.0191701.s005.xlsx-S1_Focal_sCNAs-Unnamed_429
Genes (7): EXOSC5, GJC2, JPH1, PCDHB5, CSDE1, CATSPER4, IGSF10

Column: pone.0191701.s005.xlsx-S1_Focal_sCNAs-Unnamed_430
Genes (6): MISO1, EVI5, CAMK1G, GPR153, MEIS3, TCIM

Column: pone.0191701.s005.xlsx-S1_Focal_sCNAs-Unnamed_431
Genes (8): SLC9C1, VANGL2, PNPLA1, ENY2, DAP3, C1QTNF12, KLHL3, CEACAM19

Column: pone.0191701.s005.xlsx-S1_Focal_sCNAs-Unnamed_432
Genes (7): HES5, NPHS2, IGSF9, TSPAN17, SLC17A7, CPA6, TREML4

Column: pone.0191701.s005.xlsx-S1_Focal_sCNAs-Unnamed_433
Genes (7): BTG2, SIPA1L2, RPL7L1, ILDR1, NAT14, SLURP1, FBXO4

Column: pone.0191701.s005.xlsx-S1_Focal_sCNAs-Unnamed_434
Genes (7): OR4F3, CD177, RNF207, TRIM59, H3-4, SLC45A4, POGK

Column: pone.0191701.s005.xlsx-S1_Focal_sCNAs-Unnamed_435
Genes (7): HAVCR1, VN1R1, KIAA1614, CDC7, MTUS1, TMEM82, TRIM42

Column: pone.0191701.s005.xlsx-S1_Focal_sCNAs-Unnamed_436
Genes (7): H2AC18, BRINP2, CLPSL1, EIF4E3, TRNP1, RCN3, TRMT9B

Column: pone.0191701.s005.xlsx-S1_Focal_sCNAs-Unnamed_437
Genes (7): ZFAT, TREML1, H2AC20, CD164L2, ZNF304, CCDC181, RAB43

Column: pone.0191701.s005.xlsx-S1_Focal_sCNAs-Unnamed_438
Genes (6): HES3, SLAMF7, TTYH1, H2BC21, KY, CCAR2

Column: pone.0191701.s005.xlsx-S1_Focal_sCNAs-Unnamed_439
Genes (6): H4C14, PRAMEF12, ZNF250, PNMA8B, ZNF391, ZP4

Column: pone.0191701.s005.xlsx-S1_Focal_sCNAs-Unnamed_440
Genes (7): PLEKHA2, PRAMEF20, ZFP57, CADM3, PIP5K1A, PRR12, CYFIP2

Column: pone.0191701.s005.xlsx-S1_Focal_sCNAs-Unnamed_441
Genes (7): TAGLN2, SLC35B2, PRAMEF8, ZNF471, RHOU, SH2D4A, PKD2L2

Column: pone.0191701.s005.xlsx-S1_Focal_sCNAs-Unnamed_442
Genes (6): PRAMEF18, UQCRQ, PRDM14, TSHZ3, KLHL12, BCAR3

Column: pone.0191701.s005.xlsx-S1_Focal_sCNAs-Unnamed_443
Genes (8): LGR6, LRRIQ4, ANXA9, LRFN1, SNX16, ZKSCAN4, AFF4, PRAMEF17

Column: pone.0191701.s005.xlsx-S1_Focal_sCNAs-Unnamed_444
Genes (6): GRAMD1A, SAMD7, PLA2G2C, PRELID1, GNPAT, NECAB1

Column: pone.0191701.s005.xlsx-S1_Focal_sCNAs-Unnamed_445
Genes (7): AADACL2, PAPPA2, TMEM200B, DYRK3, IL17B, PDLIM2, USP29

Column: pone.0191701.s005.xlsx-S1_Focal_sCNAs-Unnamed_446
Genes (8): TTF2, SFTA2, PRAMEF4, SOX17, TNN, DIMT1, PLEKHA4, GPR149

Column: pone.0191701.s005.xlsx-S1_Focal_sCNAs-Unnamed_447
Genes (8): ZFP14, CLPSL2, PRAMEF13, CSMD1, TMPRSS7, MAT2B, MRPS14, CDC42BPA

Column: pone.0191701.s005.xlsx-S1_Focal_sCNAs-Unnamed_448
Genes (8): SLC27A6, EBF2, ZNF529, CD200R1L, TFB2M, SH2D5, BNIP5, RGS5

Column: pone.0191701.s005.xlsx-S1_Focal_sCNAs-Unnamed_449
Genes (8): TOR3A, PAQR9, SNX24, FHIP2B, GLYATL3, PPFIA4, PRX, NCMAP

Column: pone.0191701.s005.xlsx-S1_Focal_sCNAs-Unnamed_450
Genes (8): NME9, DEPTOR, RNF223, SPTBN4, GFRAL, MRPL22, COP1, ITGA10

Column: pone.0191701.s005.xlsx-S1_Focal_sCNAs-Unnamed_451
Genes (7): LMO4, PYCR3, GREM2, MARK4, LNP1, MUC21, DROSHA

Column: pone.0191701.s005.xlsx-S1_Focal_sCNAs-Unnamed_452
Genes (7): PCDHB1, LDLRAD2, HAMP, CFAP100, BLZF1, RGS18, C8orf33

Column: pone.0191701.s005.xlsx-S1_Focal_sCNAs-Unnamed_453
Genes (6): MCCD1, CDC14A, CATSPERG, ZBTB10, NUCKS1, DMGDH

Column: pone.0191701.s005.xlsx-S1_Focal_sCNAs-Unnamed_454
Genes (7): LYNX1, TLX3, DEGS1, ZNF71, ACBD3, NMNAT3, SAPCD1

Column: pone.0191701.s005.xlsx-S1_Focal_sCNAs-Unnamed_455
Genes (6): KCNIP1, VGLL3, MTMR9, SCAF1, SMYD3, KMO

Column: pone.0191701.s005.xlsx-S1_Focal_sCNAs-Unnamed_456
Genes (5): PRR23B, RTCA, ZNF354C, DUSP26, PRODH2

Column: pone.0191701.s005.xlsx-S1_Focal_sCNAs-Unnamed_457
Genes (7): PRAMEF11, CACNG8, PRR23C, ARV1, CRIP3, IRX4, VAMP4

Column: pone.0191701.s005.xlsx-S1_Focal_sCNAs-Unnamed_458
Genes (8): TAS2R1, PRAMEF6, CACNG7, AIDA, PEA15, PLSCR5, DSCC1, KLHL31

Column: pone.0191701.s005.xlsx-S1_Focal_sCNAs-Unnamed_459
Genes (6): TMED7, B4GALT3, DERL1, CACNG6, JMJD4, ANKUB1

Column: pone.0191701.s005.xlsx-S1_Focal_sCNAs-Unnamed_460
Genes (7): ZNF350, ISOC1, B3GALT2, UQCRHL, LEKR1, CHCHD7, C1orf116

Column: pone.0191701.s005.xlsx-S1_Focal_sCNAs-Unnamed_461
Genes (6): MICOS10, TSKS, RPL26L1, TMEM212, ADAM15, SLC52A2

Column: pone.0191701.s005.xlsx-S1_Focal_sCNAs-Unnamed_462
Genes (6): ANKRD65, SAR1B, FPGT, C1orf35, HMBOX1, ZNF667

Column: pone.0191701.s005.xlsx-S1_Focal_sCNAs-Unnamed_463
Genes (6): MRNIP, PRAMEF7, CLXN, PEX11B, DMRTC2, FCRL2

Column: pone.0191701.s005.xlsx-S1_Focal_sCNAs-Unnamed_464
Genes (6): CREG1, SLC45A2, MCPH1, C19orf33, TTC13, PEF1

Column: pone.0191701.s005.xlsx-S1_Focal_sCNAs-Unnamed_465
Genes (7): ELSPBP1, CD84, PEX39, FOXL2NB, CDC73, DCTN4, PPP1R3B

Column: pone.0191701.s005.xlsx-S1_Focal_sCNAs-Unnamed_466
Genes (6): LIN7B, PGBD5, FUBP1, PLEKHF2, TMEM151B, IPO11

Column: pone.0191701.s005.xlsx-S1_Focal_sCNAs-Unnamed_467
Genes (7): ZMAT4, C3orf80, BCL10, OR2B3, C1orf115, HIF3A, MZB1

Column: pone.0191701.s005.xlsx-S1_Focal_sCNAs-Unnamed_468
Genes (8): CHST8, TMEM278, RAB29, HHIPL2, ZFAND1, OR5K2, OR2J3, PAIP2

Column: pone.0191701.s005.xlsx-S1_Focal_sCNAs-Unnamed_469
Genes (8): ZNF574, FNDC10, OR14J1, SELENBP1, OR5H14, ZFHX4, VASH2, CDKL3

Column: pone.0191701.s005.xlsx-S1_Focal_sCNAs-Unnamed_470
Genes (7): ZNF669, OR10C1, TNFSF18, OR5H15, PLEKHG2, RXFP3, GSDMD

Column: pone.0191701.s005.xlsx-S1_Focal_sCNAs-Unnamed_471
Genes (6): NIPAL2, TAF1A, OR5K3, ZNF649, ZNF672, PCDH12

Column: pone.0191701.s005.xlsx-S1_Focal_sCNAs-Unnamed_472
Genes (8): ZSCAN18, GCNT4, RNF122, PCNX2, OR5K4, MPZL1, PRAMEF19, PTCHD4

Column: pone.0191701.s005.xlsx-S1_Focal_sCNAs-Unnamed_473
Genes (5): PRAMEF20, MROH9, CSPP1, FAM13B, SH2D2A

Column: pone.0191701.s005.xlsx-S1_Focal_sCNAs-Unnamed_474
Genes (5): FAM53C, ANGPTL1, TSEN34, WDR26, BAALC

Column: pone.0191701.s005.xlsx-S1_Focal_sCNAs-Unnamed_475
Genes (6): NUDT18, REEP2, KCTD15, FSTL1, DIRAS3, EDEM3

Column: pone.0191701.s005.xlsx-S1_Focal_sCNAs-Unnamed_476
Genes (7): STX19, C6orf132, ZNF696, PRR16, TRAF3IP3, TBX19, TRAPPC6A

Column: pone.0191701.s005.xlsx-S1_Focal_sCNAs-Unnamed_477
Genes (5): SH3BP5L, COMMD10, MBOAT7, GRHL2, FCGR2C

Column: pone.0191701.s005.xlsx-S1_Focal_sCNAs-Unnamed_478
Genes (7): POLK, DOCK5, SLC16A4, NPL, FKRP, PRAMEF22, ARGFX

Column: pone.0191701.s005.xlsx-S1_Focal_sCNAs-Unnamed_479
Genes (5): PRPF3, OR6N2, PRAMEF15, ZSCAN5A, DDX41

Column: pone.0191701.s005.xlsx-S1_Focal_sCNAs-Unnamed_480
Genes (6): ALG1L2, PLEKHF1, OR6K2, NOP16, EXO1, VCPIP1

Column: pone.0191701.s005.xlsx-S1_Focal_sCNAs-Unnamed_481
Genes (6): LENG1, LARS1, ZNF703, OR2G3, ARHGEF2, TXNRD3

Column: pone.0191701.s005.xlsx-S1_Focal_sCNAs-Unnamed_483
Genes (5): OR2C3, XPR1, NSG2, LILRA6, RAB11FIP1

Column: pone.0191701.s005.xlsx-S1_Focal_sCNAs-Unnamed_484
Genes (5): CFHR5, ZFR, PREX2, FCMR, RBM42

Column: pone.0191701.s005.xlsx-S1_Focal_sCNAs-Unnamed_485
Genes (5): TRIM11, MAPKAPK2, REEP4, ZNF576, UIMC1

Column: pone.0191701.s005.xlsx-S1_Focal_sCNAs-Unnamed_486
Genes (5): ARHGAP39, GPR37L1, RAPGEF6, C1orf21, LRFN3

Column: pone.0191701.s005.xlsx-S1_Focal_sCNAs-Unnamed_487
Genes (5): ZNF329, ERAP1, NECTIN4, GPR52, ZNF34

Column: pone.0191701.s005.xlsx-S1_Focal_sCNAs-Unnamed_488
Genes (5): IGFLR1, KDM3B, SHCBP1L, SRSF11, SLC25A32

Column: pone.0191701.s005.xlsx-S1_Focal_sCNAs-Unnamed_489
Genes (5): PHAX, TBC1D17, DCSTAMP, TRMT1L, CD101

Column: pone.0191701.s005.xlsx-S1_Focal_sCNAs-Unnamed_490
Genes (5): NUAK2, RAB24, STMN4, IQCJ, ZNF419

Column: pone.0191701.s005.xlsx-S1_Focal_sCNAs-Unnamed_491
Genes (5): GEMIN7, ZRANB2, RNF170, FCRL5, PELO

Column: pone.0191701.s005.xlsx-S1_Focal_sCNAs-Unnamed_492
Genes (5): RBM27, SLCO5A1, ARHGAP29, FCRL4, ISOC2

Column: pone.0191701.s005.xlsx-S1_Focal_sCNAs-Unnamed_493
Genes (7): MYH14, DDX59, TOMM6, SHARPIN, ZBTB8B, RETREG1, AIM2

Column: pone.0191701.s005.xlsx-S1_Focal_sCNAs-Unnamed_494
Genes (6): ZNF665, OTULINL, GGPS1, NUF2, CDK11A, EPPK1

Column: pone.0191701.s005.xlsx-S1_Focal_sCNAs-Unnamed_495
Genes (6): RASSF5, ZNF552, SLC35E2B, NEURL1B, SCRT1, RASAL2

Column: pone.0191701.s005.xlsx-S1_Focal_sCNAs-Unnamed_496
Genes (5): ZNF671, HMCN1, SOX7, ADAMTS4, DHX29

Column: pone.0191701.s005.xlsx-S1_Focal_sCNAs-Unnamed_498
Genes (6): SPRTN, PRAMEF14, CHD1L, DDX4, COQ8B, SLC35G5

Column: pone.0191701.s005.xlsx-S1_Focal_sCNAs-Unnamed_501
Genes (5): GXYLT2, SGTB, TEX35, CRISPLD1, OR4F29

Column: pone.0191701.s005.xlsx-S1_Focal_sCNAs-Unnamed_502
Genes (5): TOMM40L, ARL15, TRAPPC9, ZNF606, CLCA2

Column: pone.0191701.s005.xlsx-S1_Focal_sCNAs-Unnamed_503
Genes (5): ZNF614, PRR23A, IKBKE, NTPCR, TM2D2

Column: pone.0191701.s005.xlsx-S1_Focal_sCNAs-Unnamed_504
Genes (5): DRC8, FUZ, MICA, TATDN1, HS2ST1

Column: pone.0191701.s005.xlsx-S1_Focal_sCNAs-Unnamed_507
Genes (5): ZBTB37, B9D2, POMK, KIAA0040, CDHR2

Column: pone.0191701.s005.xlsx-S1_Focal_sCNAs-Unnamed_508
Genes (5): NOS1AP, MAF1, RSPH6A, MUC22, GIN1

Column: pone.0191701.s005.xlsx-S1_Focal_sCNAs-Unnamed_509
Genes (5): ZNF611, RPS10-NUDT3, UTP23, TMEM63A, WDR55

Column: pone.0191701.s005.xlsx-S1_Focal_sCNAs-Unnamed_510
Genes (5): TOMM20, FCRLA, GINS4, ANKHD1, MED25

Column: pone.0191701.s005.xlsx-S1_Focal_sCNAs-Unnamed_511
Genes (5): BCL2L12, ZNF717, NSUN2, URB2, HOOK3

Column: pone.0191701.s005.xlsx-S1_Focal_sCNAs-Unnamed_512
Genes (6): SPDL1, ZNF496, PLPP5, C19orf12, TTC34, ARHGEF11

Column: pone.0191701.s005.xlsx-S1_Focal_sCNAs-Unnamed_513
Genes (6): DNAJC6, MAK16, TEX101, THG1L, FRG2C, C1orf198

Column: pone.0191701.s005.xlsx-S1_Focal_sCNAs-Unnamed_514
Genes (5): PPP1R15B, WDR70, TRIM55, CEP350, GRWD1

Column: pone.0191701.s005.xlsx-S1_Focal_sCNAs-Unnamed_515
Genes (5): AGGF1, CEP170, MAEL, WDR87, POFUT3

Column: pone.0191701.s005.xlsx-S1_Focal_sCNAs-Unnamed_516
Genes (5): WDR41, LRIG2, CCDC8, PARP10, DISP1

Column: pone.0191701.s005.xlsx-S1_Focal_sCNAs-Unnamed_517
Genes (5): C8orf76, KIRREL2, RGS8, SETDB1, BRIX1

Column: pone.0191701.s005.xlsx-S1_Focal_sCNAs-Unnamed_518
Genes (5): ZC3H11A, SLC45A3, TIGD5, C5orf22, ANKRD27

Column: pone.0191701.s005.xlsx-S1_Focal_sCNAs-Unnamed_519
Genes (5): ZNF541, TMCO6, SMG7, NUDCD1, WNT3A

Column: pone.0191701.s005.xlsx-S1_Focal_sCNAs-Unnamed_520
Genes (5): PLPPR4, NAV1, SACK1A, TRIM36, SYT3

Column: pone.0191701.s005.xlsx-S1_Focal_sCNAs-Unnamed_521
Genes (5): GALNT10, SEC16B, PPP1R16A, UBAP2L, PDCD2L

Column: pone.0191701.s005.xlsx-S1_Focal_sCNAs-Unnamed_522
Genes (5): AKT1S1, NHP2, FAM86B1, LHX4, SV2A

Column: pone.0191701.s005.xlsx-S1_Focal_sCNAs-Unnamed_523
Genes (5): ZNF528, DENND4B, RBM22, SLAMF9, LRRCC1

Column: pone.0191701.s005.xlsx-S1_Focal_sCNAs-Unnamed_524
Genes (5): BRSK1, TSPYL5, RABGAP1L, ANGEL2, CEP72

Column: pone.0191701.s005.xlsx-S1_Focal_sCNAs-Unnamed_525
Genes (5): TMCC2, IGFN1, DNAJC5B, RIOK2, ZNF527

Column: pone.0191701.s005.xlsx-S1_Focal_sCNAs-Unnamed_526
Genes (6): CNFN, PSKH2, FAM20B, DEPDC1B, IQCJ-SCHIP1, CENPL

Column: pone.0191701.s005.xlsx-S1_Focal_sCNAs-Unnamed_528
Genes (6): MICOS10-NBL1, MED30, ZNF347, KIF14, RNF130, RCSD1

Column: pone.0191701.s005.xlsx-S1_Focal_sCNAs-Unnamed_529
Genes (5): ERBIN, METTL18, RBM8A, ZNF577, ERI1

Column: pone.0191701.s005.xlsx-S1_Focal_sCNAs-Unnamed_530
Genes (5): ZNF251, ZNF607, PCDHGC5, GORAB, NR1I3

Column: pone.0191701.s005.xlsx-S1_Focal_sCNAs-Unnamed_531
Genes (5): AKT3, PCDHGC4, C1orf105, KIFC2, KMT5C

Column: pone.0191701.s005.xlsx-S1_Focal_sCNAs-Unnamed_533
Genes (5): PCDHGB6, PIGK, LONRF1, H2AC25, NFKBID

Column: pone.0191701.s005.xlsx-S1_Focal_sCNAs-Unnamed_534
Genes (5): ZBTB45, PIGM, PCDHGB5, SCAMP3, CHMP7

Column: pone.0191701.s005.xlsx-S1_Focal_sCNAs-Unnamed_535
Genes (6): MTDH, ARPC5, CEP89, ISY1-RAB43, PCDHGB3, IGSF8

Column: pone.0191701.s005.xlsx-S1_Focal_sCNAs-Unnamed_536
Genes (5): PCDHGB2, ZNF382, LEMD1, TSPAN2, CHMP4C

Column: pone.0191701.s005.xlsx-S1_Focal_sCNAs-Unnamed_537
Genes (5): ZNF670, PKHD1L1, PCDHGB1, PRG4, ZNF587

Column: pone.0191701.s005.xlsx-S1_Focal_sCNAs-Unnamed_538
Genes (5): FIZ1, PCDHGA11, NLRP3, GPA33, NAPRT

Column: pone.0191701.s005.xlsx-S1_Focal_sCNAs-Unnamed_539
Genes (5): SLAMF6, PCDHGA10, TBC1D31, STX6, ZNF566

Column: pone.0191701.s005.xlsx-S1_Focal_sCNAs-Unnamed_541
Genes (5): BCAS2, PCDHGA7, RP1L1, RHPN2, FCRL1

Column: pone.0191701.s005.xlsx-S1_Focal_sCNAs-Unnamed_542
Genes (5): PCDHGA6, TP53INP1, FCRL3, WARS2, GALP

Column: pone.0191701.s005.xlsx-S1_Focal_sCNAs-Unnamed_544
Genes (5): SIGLEC12, PCDHGA4, COX20, CEPT1, SLC33A2

Column: pone.0191701.s005.xlsx-S1_Focal_sCNAs-Unnamed_545
Genes (5): PCDHGA3, MAL2, TSEN15, ZNF628, PIAS3

Column: pone.0191701.s005.xlsx-S1_Focal_sCNAs-Unnamed_547
Genes (5): PCDHGA1, SNAP47, ZNF30, CSMD3, LRRN2

Column: pone.0191701.s005.xlsx-S1_Focal_sCNAs-Unnamed_549
Genes (5): SH2D1B, CEACAM21, HAX1, PCDHB15, FBXO32

Column: pone.0191701.s005.xlsx-S1_Focal_sCNAs-Unnamed_550
Genes (5): ZNF616, SMIM19, PCDHB14, CCSAP, ZBTB18

Column: pone.0191701.s005.xlsx-S1_Focal_sCNAs-Unnamed_552
Genes (5): SEMA6C, PCDHB12, PCMTD1, AXDND1, CCDC97

Column: pone.0191701.s005.xlsx-S1_Focal_sCNAs-Unnamed_553
Genes (5): EXOC3L2, LYPLAL1, PCDHB11, LAMTOR5, CTHRC1

Column: pone.0191701.s005.xlsx-S1_Focal_sCNAs-Unnamed_554
Genes (5): OSR2, SLC19A2, PCDHB10, ZNF468, OR2M5

Column: pone.0191701.s005.xlsx-S1_Focal_sCNAs-Unnamed_555
Genes (5): C8orf34, ZNF160, OR2M3, IFI44, PCDHB9

Column: pone.0191701.s005.xlsx-S1_Focal_sCNAs-Unnamed_556
Genes (5): CTU1, OR2T12, POLR3C, TOP1MT, PCDHB8

Column: pone.0191701.s005.xlsx-S1_Focal_sCNAs-Unnamed_557
Genes (5): OR14C36, IVNS1ABP, ZNF835, PCDHB7, CLDN23

Column: pone.0191701.s005.xlsx-S1_Focal_sCNAs-Unnamed_558
Genes (5): YIF1B, OR2T34, ZNF572, TXNIP, PCDHB6

Column: pone.0191701.s005.xlsx-S1_Focal_sCNAs-Unnamed_559
Genes (5): OR2T10, GOT1L1, LEFTY1, PCDHB4, FAAP24

Column: pone.0191701.s005.xlsx-S1_Focal_sCNAs-Unnamed_561
Genes (5): VPS37A, OR2T11, ZNF765, PCDHB2, PMVK

Column: pone.0191701.s005.xlsx-S1_Focal_sCNAs-Unnamed_562
Genes (5): PCDHAC2, ATP6V1G3, ENTREP3, NLRP12, NDUFAF6

Column: pone.0191701.s005.xlsx-S1_Focal_sCNAs-Unnamed_563
Genes (5): OR10J5, AP4B1, MYADM, TMEM68, PCDHAC1

Column: pone.0191701.s005.xlsx-S1_Focal_sCNAs-Unnamed_564
Genes (5): PCDHA13, PHTF1, DNAH14, ZNF845, ABRA

Column: pone.0191701.s005.xlsx-S1_Focal_sCNAs-Unnamed_565
Genes (5): ZNF461, PCDHA12, OR2B11, CAPN9, LYPD2

Column: pone.0191701.s005.xlsx-S1_Focal_sCNAs-Unnamed_566
Genes (5): PCDHA11, ZNF585B, NES, ZNF648, NKX2-6

Column: pone.0191701.s005.xlsx-S1_Focal_sCNAs-Unnamed_567
Genes (5): PCDHA10, TIMM50, TMEM71, TEDDM1, KDM5B

Column: pone.0191701.s005.xlsx-S1_Focal_sCNAs-Unnamed_568
Genes (5): ARL8A, PCDHA8, AHCYL1, SHKBP1, SGCZ

Column: pone.0191701.s005.xlsx-S1_Focal_sCNAs-Unnamed_569
Genes (5): PCDHA7, SYT2, DMKN, SDCCAG8, ADHFE1

Column: pone.0191701.s005.xlsx-S1_Focal_sCNAs-Unnamed_572
Genes (5): ACP4, UHMK1, GPAT4, PCDHA4, WDR3

Column: pone.0191701.s005.xlsx-S1_Focal_sCNAs-Unnamed_575
Genes (5): CGB7, DCAF4L2, MTMR11, PCDHA1, FSAF1

Column: pone.0191701.s005.xlsx-S1_Focal_sCNAs-Unnamed_576
Genes (5): LRRC4B, RALYL, SPATA17, ANKH, MAN1A2

Column: pone.0191701.s005.xlsx-S1_Focal_sCNAs-Unnamed_577
Genes (5): HGSNAT, LENG9, CCL28, EDARADD, MLLT11

Column: pone.0191701.s005.xlsx-S1_Focal_sCNAs-Unnamed_581
Genes (5): EGLN2, TDRKH, NMUR2, OR6P1, PEBP4

Column: pone.0191701.s005.xlsx-S1_Focal_sCNAs-Unnamed_583
Genes (5): ADAM30, OR10Z1, GARIN5A, C5orf15, TMEM65

Column: pone.0191701.s005.xlsx-S1_Focal_sCNAs-Unnamed_585
Genes (5): PTH2, OR6N1, GLMN, RDH10, CDC42SE2

Column: pone.0191701.s005.xlsx-S1_Focal_sCNAs-Unnamed_587
Genes (5): CELF3, NEK7, KIAA1191, ANKRD46, SIGLEC11

Column: pone.0191701.s005.xlsx-S1_Focal_sCNAs-Unnamed_588
Genes (5): CGB1, ERGIC1, DDX20, ITLN2, ESCO2

Column: pone.0191701.s005.xlsx-S1_Focal_sCNAs-Unnamed_589
Genes (5): CGB2, C1orf74, CLK4, DUSP10, FBXO16

Column: pone.0191701.s005.xlsx-S1_Focal_sCNAs-Unnamed_591
Genes (5): CNOT6, SLC35F3, LRATD2, DUSP12, LENG8

Column: pone.0191701.s005.xlsx-S1_Focal_sCNAs-Unnamed_595
Genes (5): MTF2, RASGRP4, KCTD16, FAM163A, ERICH1

Column: pone.0191701.s005.xlsx-S1_Focal_sCNAs-Unnamed_596
Genes (5): B3GALNT2, SEMA6A, SLC7A13, ZNF526, NTNG1

Column: pone.0191701.s005.xlsx-S1_Focal_sCNAs-Unnamed_598
Genes (5): TMEM74, KHDC4, PM20D1, ZSWIM6, CLDND2

Column: pone.0191701.s005.xlsx-S1_Focal_sCNAs-Unnamed_599
Genes (5): GCSAML, FAM91A1, ZNF816, WDR47, PCDHB16

Column: pone.0191701.s005.xlsx-S1_Focal_sCNAs-Unnamed_601
Genes (5): RC3H1, ATF6, HMHB1, MCMDC2, CEACAM20

Column: pone.0191701.s005.xlsx-S1_Focal_sCNAs-Unnamed_602
Genes (5): COX6B2, RBM34, CNIH3, ZBED8, CLVS1

Column: pone.0191701.s005.xlsx-S1_Focal_sCNAs-Unnamed_604
Genes (5): NTMT2, KCNU1, ZNF813, KIF21B, MCCC2

Column: pone.0191701.s005.xlsx-S1_Focal_sCNAs-Unnamed_605
Genes (5): FAM78B, NMNAT2, JOSD2, SBSPON, EPB41L4A

Column: pone.0191701.s005.xlsx-S1_Focal_sCNAs-Unnamed_606
Genes (5): IZUMO2, CNBD1, NFASC, SHISA4, CENPK

Column: pone.0191701.s005.xlsx-S1_Focal_sCNAs-Unnamed_607
Genes (5): EXOC8, POGZ, SLC30A8, ERAP2, CPT1C

Column: pone.0191701.s005.xlsx-S1_Focal_sCNAs-Unnamed_608
Genes (5): ALDH16A1, ARHGEF28, COL22A1, COLGALT2, RNF187

Column: pone.0191701.s005.xlsx-S1_Focal_sCNAs-Unnamed_609
Genes (5): CLCC1, NSD1, PYHIN1, NTN5, SNX31

Column: pone.0191701.s005.xlsx-S1_Focal_sCNAs-Unnamed_610
Genes (5): TMEM64, SIL1, NLRP13, SLC35D1, SPATA45

Column: pone.0191701.s005.xlsx-S1_Focal_sCNAs-Unnamed_611
Genes (5): RGL1, ZNF596, GMCL2, NLRP8, GARIN4

Column: pone.0191701.s005.xlsx-S1_Focal_sCNAs-Unnamed_612
Genes (5): IDO2, SYT11, ARAP3, DENND1B, NLRP5

Column: pone.0191701.s005.xlsx-S1_Focal_sCNAs-Unnamed_614
Genes (5): TOR1AIP2, FBXO28, RMND5B, ZNF573, SDR16C5

Column: pone.0191701.s005.xlsx-S1_Focal_sCNAs-Unnamed_615
Genes (5): RPRD2, SDE2, WDR88, FBXL17, ADCK5

Column: pone.0191701.s005.xlsx-S1_Focal_sCNAs-Unnamed_616
Genes (5): CNST, YTHDC2, TSNARE1, ADGRL2, EID2B

Column: pone.0191701.s005.xlsx-S1_Focal_sCNAs-Unnamed_617
Genes (5): CAMSAP2, RANBP17, IRGQ, CCDC185, R3HCC1

Column: pone.0191701.s005.xlsx-S1_Focal_sCNAs-Unnamed_619
Genes (5): PLD5, C8orf74, WTIP, SLC30A5, SRGAP2

Column: pone.0191701.s005.xlsx-S1_Focal_sCNAs-Unnamed_620
Genes (5): SPMIP3, HTRA4, SMG5, CENPH, ZNF792

Column: pone.0191701.s005.xlsx-S1_Focal_sCNAs-Unnamed_621
Genes (5): MRPL36, NCSTN, IBA57, HSPB6, ADAM32

Column: pone.0191701.s005.xlsx-S1_Focal_sCNAs-Unnamed_622
Genes (5): CRB1, TMEM9, RINL, ERICH5, GPBP1

Column: pone.0191701.s005.xlsx-S1_Focal_sCNAs-Unnamed_623
Genes (5): SLC41A1, CPLANE1, FBXO27, GPR161, LGI3

Column: pone.0191701.s005.xlsx-S1_Focal_sCNAs-Unnamed_624
Genes (5): SLC35A3, C19orf47, BRD9, OR2T6, MAPK15

Column: pone.0191701.s005.xlsx-S1_Focal_sCNAs-Unnamed_626
Genes (5): LRRC8B, PCYOX1L, SYT14, DEFB106A, VSIG10L

Column: pone.0191701.s005.xlsx-S1_Focal_sCNAs-Unnamed_629
Genes (5): LPAR3, CFAP126, CCNJL, ZNF480, DEFB130A

Column: pone.0191701.s005.xlsx-S1_Focal_sCNAs-Unnamed_630
Genes (5): ZNF534, ATP6V0D2, DDAH1, ASPM, SH3TC2

Column: pone.0191701.s005.xlsx-S1_Focal_sCNAs-Unnamed_631
Genes (5): PANK3, OPN3, TIPRL, ZNF578, NEIL2

Column: pone.0191701.s005.xlsx-S1_Focal_sCNAs-Unnamed_632
Genes (5): PGBD2, PHLDA3, YTHDF3, ERVV-1, PARP8

Column: pone.0191701.s005.xlsx-S1_Focal_sCNAs-Unnamed_643
Genes (5): SPATA46, SACK1H, OLFML2B, ELOVL7, HIPK4

Column: pone.0191701.s005.xlsx-S1_Focal_sCNAs-Unnamed_646
Genes (5): MICU3, NSL1, RUFY1, ZNF524, LIN9

Column: pone.0191701.s005.xlsx-S1_Focal_sCNAs-Unnamed_652
Genes (5): CCDC190, ZNF420, SERBP1, FBXO38, ZFP41

Column: pone.0191701.s005.xlsx-S1_Focal_sCNAs-Unnamed_656
Genes (5): ADAMTS12, ZNF582, LCE2B, TRIQK, RD3

Column: pone.0191701.s005.xlsx-S1_Focal_sCNAs-Unnamed_657
Genes (5): SPRY4, OR6F1, OR2M4, DPY19L4, ZNF583

Column: pone.0191701.s005.xlsx-S1_Focal_sCNAs-Unnamed_658
Genes (5): OR2W3, OR2L2, MXD3, FBXO43, TSLIG3C

Column: pone.0191701.s005.xlsx-S1_Focal_sCNAs-Unnamed_660
Genes (5): NKAIN3, OPTC, SLC4A9, OR2T3, DPY19L3

Column: pone.0191701.s005.xlsx-S1_Focal_sCNAs-Unnamed_663
Genes (5): KCNT2, OR2T1, SLC25A2, PPP1R42, ZNF599

Column: pone.0191701.s005.xlsx-S1_Focal_sCNAs-Unnamed_677
Genes (5): CACYBP, SPATC1, GFM2, DEDD2, TMEM81

Column: pone.0191701.s005.xlsx-S1_Focal_sCNAs-Unnamed_678
Genes (5): USP17L2, CHIA, CAPN8, ZNF579, CYSTM1

Column: pone.0191701.s005.xlsx-S1_Focal_sCNAs-Unnamed_679
Genes (5): ZNF114, COA6, SLC39A1, MEGF10, CA13

Column: pone.0191701.s005.xlsx-S1_Focal_sCNAs-Unnamed_683
Genes (5): NUGGC, TRIM52, OR10K1, EID2, KLHL20

Column: pone.0191701.s005.xlsx-S1_Focal_sCNAs-Unnamed_685
Genes (5): FLVCR1, OR6K3, PHYKPL, ALKAL1, LGI4

Column: pone.0191701.s005.xlsx-S1_Focal_sCNAs-Unnamed_686
Genes (5): UBE2T, XKR9, VSIG8, SMIM3, SYNE4

Column: pone.0191701.s005.xlsx-S1_Focal_sCNAs-Unnamed_688
Genes (5): TMOD4, TSLP, OR2L8, ZNF525, RBM12B

Column: pone.0191701.s005.xlsx-S1_Focal_sCNAs-Unnamed_690
Genes (5): UNC5A, OR2L3, PYCR2, ZNF585A, MAFA

Column: pone.0191701.s005.xlsx-S1_Focal_sCNAs-Unnamed_693
Genes (5): IL19, GDF6, ZNF622, OR2M7, CADM4

Column: pone.0191701.s005.xlsx-S1_Focal_sCNAs-Unnamed_695
Genes (5): RBIS, TRIM41, SLC25A24, C1orf226, U2AF1L4

Column: pone.0191701.s005.xlsx-S1_Focal_sCNAs-Unnamed_702
Genes (5): TMED5, DEFB103A, ZNF300, ZNF549, OR2T2

Column: pone.0191701.s005.xlsx-S1_Focal_sCNAs-Unnamed_705
Genes (5): BOLA1, OR2T27, LMBRD2, IFNL2, OR4F21

Column: pone.0191701.s005.xlsx-S1_Focal_sCNAs-Unnamed_717
Genes (5): C1QTNF2, LRRC24, RGS21, HAO2, CXCL17

Column: pone.0191701.s005.xlsx-S1_Focal_sCNAs-Unnamed_722
Genes (5): TRIM67, DEFB107B, PPP1R37, RAB3C, SUCO

Column: pone.0191701.s005.xlsx-S1_Focal_sCNAs-Unnamed_723
Genes (5): LYSMD3, GPHRB, DEFB104B, NKPD1, MAP1LC3C

Column: pone.0191701.s005.xlsx-S1_Focal_sCNAs-Unnamed_766
Genes (5): TSTD1, ZNF530, LRRC8D, FAM90A19, C5orf24
